Source: Rummagene, which extracts columns of genes from supplementary tables. Genes are given as human symbols even where the study used another organism, and not in the table's order.

Genes (15): ATIC CCDC170 CDC42 CLOCK FGD6 HSPG2 NBPF3 NDUFA12 NR2C1 PAX8 PSD4 RAP1GAP RMND1 SRD5A3 VEZT
Column: dez279.nxml--Unnamed_0
Caption: the SMR test (PSMR < 2.78 × 10−4) including LINC00339, CDC42, FGD6 and VEZT (**Table VIII**)  Modified SMR results in bloodLINC00339CDC42SRD5A3NDUFA12FGD6RMND1CCDC170NR2C1PAX8-AS1CLOCKATICHSPG2PSD4RAP1GAPSRD5A3-AS1NBPF3PAX8VEZT

Paper: PMC7048713
